Source: Rummagene, which extracts columns of genes from supplementary tables. Genes are given as human symbols even where the study used another organism, and not in the table's order.

Genes (19): ALG10, ABCA13, SRSF1, RPL4, ANKRD30BL, GCNT1, GSTA4, RPS24, HFM1, SLCO5A1, ZNF492, PDE3A, RPL35A, NOTCH2, RPL15, LUC7L2, WDR74, AGBL5, MRPS21
Column: supp_078940.121_Supplemental_Tables.xlsx-Table_S4_Known_ψ_sites-Unnamed_1
Caption: Supplemental Material

Genes (12): CETN2, MEF2C, AP5M1, GLS, ATP11A, ASAH1, TXNRD1, STT3A, ARID4A, PTDSS1, SERP1, WNK1
Column: supp_078940.121_Supplemental_Tables.xlsx-Table_S5_Pus1_sites-Unnamed_1
Caption: Supplemental Material

Genes (5): PTK7, GOLGA7, CANX, CKLF, CMTM6
Column: supp_078940.121_Supplemental_Tables.xlsx-Table_S6_TRUB1_sites-Unnamed_1
Caption: Supplemental Material

Genes (42): STK24, ADO, ATP6AP2, TTYH3, SET, SESN1, SUSD6, SLC38A2, B4GALT1, NCOR1, TFCP2, PARP6, RPL6, FOXN2, MPZL1, MED24, TMEM98, GLO1, PPP2CA, SLC15A4, PRPS1, NHLRC2, CHUK, PSMG3, TPM4, EMD, KDELR2, MAZ, EDC3, GOLPH3, DAD1, CCT6A, LBR, RSU1, TMEM126B, UBE2G1, STMP1, LTAP1, MIDN, TMEM9, BRWD1, TRA2B
Column: supp_078940.121_Supplemental_Tables.xlsx-Table_S7_Pus7_sites-Unnamed_1
Caption: Supplemental Material

Paper: PMC8522693
